Paper: PMC8362890
Source: Rummagene, which extracts columns of genes from supplementary tables. Genes are given as human symbols even where the study used another organism, and not in the table's order.

Column: mmc5.xlsx-Datasets-Unnamed_0
Caption: over-representation of AP-1 TF binding sites (TFBSs) was observed at resistant enhancers (Figure 5A; **Table S4**)  Table S4. TF ChIP-seq and motif enrichment analysis in BMDMs, related to Figure 5, S5, and S7List and features of TF ChIP-Seq peaks at pre-existing or de novo OCRs within PGE2-sensitive or resistant enhancers. Motif enrichment analyses related to Figures 5A, S7R, and S7S
Genes (7): MEF2A, XCL1, JUNB, STAT1, SPI1, IRF1, MEF2D
